Source: Rummagene, which extracts columns of genes from supplementary tables. Genes are given as human symbols even where the study used another organism, and not in the table's order.

Genes (5): BRCA1 BRCA2 ESR1 ESR2 PGR
Column: v1.xml-Table_4-GeneSymbol

Paper: PMC7144681
